Source: Rummagene, which extracts columns of genes from supplementary tables. Genes are given as human symbols even where the study used another organism, and not in the table's order.

Genes (14): COMT, CYP1A2, CYP2B6, CYP2C19, CYP2C9, CYP2D6, CYP3A4, CYP3A5, DPYD, NUDT15, SLCO1B1, TPMT, UGT1A1, VKORC1
Column: pgen-36-56-s001.docx-0-Gene

Paper: PMC12846737
